Gene lists read by software from the paper's tables and supplementary files (Rummagene). Names were converted to human gene symbols, whatever the organism studied; row order is not kept.

Genes (11): ACAN ALPL BGLAP COL10A1 COL1A2 COL2A1 GAPDH RUNX2 SOX9 SPARC SPP1
Column: mmc1.doc-1-Gene_symbol
Caption: Supplementary Tables S1 and S2

Paper: PMC4062948
